Paper: PMC11635699
Source: Rummagene, which extracts columns of genes from supplementary tables. Genes are given as human symbols even where the study used another organism, and not in the table's order.

Column: main.nxml-Table_3-Gene_Symbol
Genes (16): ACP3 ALB ANPEP APOA1 CRTAC1 DNASE2 HEXB LUZP2 LY86 OVCH1 PTN SEMA3C SPARC TIMP3 UXS1 WFDC2

Column: main.nxml-Table_5-Gene_Symbol
Genes (23): A2ML1 ALB ANPEP B2M BPIFB3 CTBS CTSH DNASE2 GALNT12 HEXB HSPA5 LYZ NPC2 NTM PIGR PLBD1 PTGDS QSOX1 TIMP2 TIMP3 TNC TNFRSF6B WFDC2

Column: mmc1.xlsx-Table_S1-Unnamed_2
Genes (125): A2ML1 ACE ACP3 AFP AHSG ALB ANGPTL3 ANPEP AOAH APOA1 APOB APOC3 APOD APOH ASAH1 ATP1A1 ATP6AP2 B2M BPIFB2 BPIFB3 BST1 C8G CALR CANT1 CAT CDH1 CKB CLU CRTAC1 CTBS CTSC CTSH DAG1 DKK3 DNASE2 DNMBP ENPEP ENPP2 EXTL2 F2 FAM3B FAM3C FAM3D FAR2 FGA FGB FGG GALNT12 GALNT6 GGH GLG1 GPX3 GSTM2 HBB HBE1 HEXB HSPA5 INCENP IPO5 JCHAIN KLHL26 LGMN LTBP1 LUZP2 LY86 LYZ MAN2B2 METRNL MUC5B NPC2 NPNT NTM NUCB2 OGFOD3 OLFML2A OLFML3 OVCH1 P4HB PDIA3 PDIA6 PIGR PITPNM1 PLBD1 PLG PLOD1 PLXNC1 PPIB PSME4 PTGDS PTN PTPN21 QSOX1 RAPGEF5 RARRES2 RBBP6 RIN2 SDCBP SDF4 SELENOF SEMA3C SERPINB12 SERPINB5 SERPINE2 SERPINF1 SERPINF2 SERPING1 SPARC SPINK5 TF TGFBI TIMP2 TIMP3 TMPRSS9 TNC TNFRSF6B TOR1B TPD52 TTR TUBB2A UXS1 VMO1 WFDC2 YWHAQ ZP1 ZP3

Column: mmc1.xlsx-Table_S2-Unnamed_4
Genes (41): A2ML1 ANK1 ANPEP AOAH APOB APOD ASAH1 ATF6B BPIFB2 BPIFB6 CCN3 CFH CLU CP CPD DKK3 DNASE2 ENPP2 F2 GGH GLG1 GSTK1 HEXA HEXB HYOU1 LUZP2 LYZ MAN2B2 MUC5B NTM OLFML3 OVCH1 PIGR PLOD1 PLOD2 PPIB SERPING1 SLIT2 SOX8 SPINK5 WFDC2

Column: mmc1.xlsx-Table_S3-Unnamed_3
Genes (6): ACP3 ANPEP LY86 PTN SEMA3C UXS1

Column: mmc1.xlsx-Table_S4-Unnamed_3
Genes (5): ACP3 OVCH1 SEMA3C SPARC ZP1

Column: mmc1.xlsx-Table_S5-Unnamed_3
Genes (7): APOA1 CRTAC1 OVCH1 SPARC TIMP3 UXS1 WFDC2

Column: mmc1.xlsx-Table_S6-Unnamed_3
Genes (21): AFP ALB APOH CTBS DKK3 DNASE2 ENPP2 FAM3D GPX3 HBB HEXB HSPA5 LUZP2 MUC5B NTM PLOD1 SEMA3C SPARC TTR ZP1 ZP3
